Paper: PMC10047778
Gene lists read by software from the paper's tables and supplementary files (Rummagene). Names were converted to human gene symbols, whatever the organism studied; row order is not kept.

Column: cancers-15-01895.nxml--15_40
Caption: that the lifetime risk of BC in the general population is around 12–13% [5] (**Table 1**)  Absolute lifetime risk for BC according to NCCN [5]MLH1MSH2MSH6PMS2EPCAM
Genes (6): CHEK2, ATM, NF1, RAD51D, RAD51C, BARD1

Column: cancers-15-01895.nxml--15
Caption: that the lifetime risk of BC in the general population is around 12–13% [5] (**Table 1**)  Absolute lifetime risk for BC according to NCCN [5]MLH1MSH2MSH6PMS2EPCAM
Genes (5): MSH6, PMS2, MSH2, EPCAM, MLH1
